Paper: PMC7611554
Source: Rummagene, which extracts columns of genes from supplementary tables. Genes are given as human symbols even where the study used another organism, and not in the table's order.

Column: EMS128607-supplement-List_of_differential_upstream_activated_tyrosine_kinases_and_phosphorylated_peptides_in_tanycytes_tr.xlsx-UKA_score-Kinase_name
Genes (51): ERBB2, YES1, LCK, MST1R, BTK, FRK, TYK2, FYN, DDR1, ITK, HCK, IGF1R, FLT1, TEC, ROS1, FGFR3, TYRO3, ROR2, INSR, KDR, ALK, PTK6, RYK, BMX, EGFR, LTK, FGFR1, SRC, ROR1, RET, KIT, ERBB3, ERBB4, SYK, FGFR2, ZAP70, JAK2, BLK, FLT3, CSK, PTK2, FGR, EPHA1, TXK, EPHB4, FGFR4, AXL, DDR2, JAK3, FES, LYN
